Paper: PMC10686834
Source: Rummagene, which extracts columns of genes from supplementary tables. Genes are given as human symbols even where the study used another organism, and not in the table's order.

Column: 41586_2023_6696_MOESM3_ESM.xls-Fig_1D-gene
Caption: **Source Data**  Source Data Fig. 1 and Source Data Extended Data Figs. 1 and 2
Genes (686): A2M, ABCB1, ABCF1, ABL1, ADA, ADORA2A, AGK, AIRE, AKT3, ALAS1, ALCAM, AMBP, AMMECR1L, ANP32B, ANXA1, APOE, APP, ARG1, ARG2, ATF1, ATF2, ATG10, ATG12, ATG16L1, ATG5, ATG7, ATM, AXL, BATF, BAX, BCL10, BCL2, BCL2L1, BCL6, BID, BIRC5, BLK, BLNK, BMI1, BST1, BST2, BTK, BTLA, C1QA, C1QB, C1QBP, C1R, C1S, C2, C3, C3AR1, C4B, C4BPA, C5, C6, C7, C8G, C9, CAMP, CARD11, CARD9, CASP1, CASP10, CASP3, CASP8, CC2D1B, CCL14, CCL18, CCL19, CCL2, CCL21, CCL22, CCL28, CCL3, CCL3L1, CCL4, CCL5, CCL8, CCND3, CCR1, CCR2, CCR3, CCR4, CCR5, CCR6, CCR7, CCR9, CCRL2, CD14, CD160, CD163, CD164, CD180, CD19, CD1C, CD1D, CD1E, CD2, CD200, CD207, CD209, CD22, CD244, CD247, CD27, CD274, CD276, CD28, CD33, CD34, CD36, CD37, CD38, CD3D, CD3E, CD3G, CD4, CD40, CD40LG, CD44, CD46, CD47, CD48, CD5, CD53, CD55, CD58, CD59, CD6, CD63, CD68, CD7, CD74, CD79A, CD79B, CD80, CD81, CD83, CD84, CD86, CD8A, CD8B, CD9, CD96, CD99, CDH1, CDH5, CDK1, CDKN1A, CEACAM1, CEACAM6, CEACAM8, CEBPB, CFB, CFD, CFI, CFP, CHIT1, CHUK, CKLF, CLEC4A, CLEC5A, CLEC7A, CLU, CMA1, CMKLR1, CNOT10, CNOT4, COG7, COL3A1, COLEC12, CR1, CR2, CREB1, CREB5, CREBBP, CSF1, CSF1R, CSF2RB, CSF3R, CTAG1B, CTAGE1, CTCFL, CTLA4, CTSG, CTSH, CTSL, CTSS, CTSW, CX3CL1, CX3CR1, CXCL1, CXCL10, CXCL11, CXCL12, CXCL13, CXCL14, CXCL16, CXCL2, CXCL3, CXCL5, CXCL6, CXCL8, CXCL9, CXCR1, CXCR2, CXCR3, CXCR4, CXCR6, CYBB, CYFIP2, CYLD, DDX43, DDX50, DHX16, DMBT1, DNAJC14, DOCK9, DPP4, DUSP4, DUSP6, EBI3, ECSIT, EDC3, EGR1, EGR2, EIF2B4, ELANE, ELK1, ENG, ENTPD1, EOMES, EP300, EPCAM, ERCC3, ETS1, EWSR1, F12, F13A1, F2RL1, FADD, FAS, FCER1A, FCER1G, FCER2, FCF1, FCGR1A, FCGR2A, FCGR2B, FCGR3A, FEZ1, FLT3, FLT3LG, FN1, FOS, FOXJ1, FOXP3, FPR2, FUT5, FUT7, FYN, G6PD, GATA3, GNLY, GPATCH3, GPI, GTF3C1, GUSB, GZMA, GZMB, GZMH, GZMK, GZMM, HAMP, HAVCR2, HCK, HDAC3, HLA-A, HLA-B, HLA-C, HLA-DMA, HLA-DMB, HLA-DOB, HLA-DPA1, HLA-DPB1, HLA-DQA1, HLA-DQB1, HLA-DRA, HLA-E, HLA-G, HMGB1, HPRT1, HRAS, HSD11B1, ICAM1, ICAM2, ICAM3, ICAM4, ICOS, ICOSLG, IDO1, IFI16, IFI27, IFI35, IFIH1, IFIT1, IFIT2, IFITM1, IFITM2, IFNAR1, IFNAR2, IFNGR1, IGF1R, IGF2R, IKBKB, IKBKE, IKBKG, IL10, IL10RA, IL11, IL11RA, IL12A, IL12RB1, IL12RB2, IL13RA1, IL13RA2, IL15, IL15RA, IL16, IL17B, IL17RA, IL17RB, IL18, IL18R1, IL18RAP, IL1A, IL1B, IL1R1, IL1R2, IL1RAP, IL1RN, IL21R, IL22RA1, IL23A, IL23R, IL24, IL2RA, IL2RB, IL2RG, IL32, IL33R, IL34, IL36R, IL3RA, IL4R, IL5, IL5RA, IL6, IL6R, IL6ST, IL7, IL7R, ILF3, INPP5D, IRAK1, IRAK2, IRAK4, IRF1, IRF2, IRF3, IRF4, IRF5, IRF7, IRF8, ISG15, ISG20, ITCH, ITGA1, ITGA2, ITGA2B, ITGA4, ITGA5, ITGA6, ITGAE, ITGAL, ITGAM, ITGAX, ITGB1, ITGB2, ITGB3, ITGB4, ITK, JAK1, JAK2, JAK3, JAM3, JAML, KIR3DL1, KIT, KLRB1, KLRC1, KLRC2, KLRD1, KLRF1, KLRG1, KLRK1, LAG3, LAMP1, LAMP2, LAMP3, LBP, LCK, LCN2, LCP1, LGALS3, LIF, LILRA1, LILRA4, LILRA5, LILRB1, LILRB2, LILRB3, LRP1, LRRN3, LTA, LTB, LTBR, LTF, LTK, LY86, LY9, LY96, LYN, MAF, MAGEA1, MAGEA12, MAGEA3, MAGEC1, MAP2K1, MAP2K2, MAP2K4, MAP3K1, MAP3K5, MAP3K7, MAP4K2, MAPK1, MAPK11, MAPK14, MAPK3, MAPK8, MAPKAPK2, MARCO, MASP1, MASP2, MAVS, MCAM, MEF2C, MEFV, MERTK, MFGE8, MICA, MICB, MIF, MME, MNX1, MPPED1, MR1, MRC1, MRPS5, MS4A1, MS4A2, MSR1, MST1R, MTMR14, MUC1, MX1, MYD88, NCAM1, NCF4, NCR1, NEFL, NFATC1, NFATC2, NFATC3, NFATC4, NFKB1, NFKB2, NFKBIA, NLRC5, NLRP3, NOD1, NOD2, NOL7, NOTCH1, NRP1, NT5E, NUBP1, NUP107, OAS3, OSM, PAX5, PBK, PDCD1, PDCD1LG2, PDGFC, PDGFRB, PIK3CD, PIK3CG, PIN1, PLA2G6, PLAU, PLAUR, PMCH, PNMA1, POLR1G, POLR2A, POU2AF1, POU2F2, PPARG, PPBP, PPIA, PRAME, PRF1, PRG2, PRKCD, PRKCE, PRPF38A, PSEN1, PSEN2, PSMB10, PSMB7, PSMB8, PSMB9, PSMD7, PTGDR2, PTGS2, PTPRC, PVR, PYCARD, RAG1, REL, RELA, RELB, REPS1, RIGI, RIPK2, ROPN1, RORA, RORC, RPS6, RRAD, RUNX1, RUNX3, S100A12, S100A8, S100B, SAA1, SAP130, SBNO2, SDHA, SELE, SELL, SELPLG, SEMG1, SERPINB2, SERPING1, SF3A3, SH2B2, SH2D1A, SH2D1B, SIGIRR, SIGLEC1, SLAMF1, SLAMF6, SLAMF7, SLC11A1, SMAD2, SMAD3, SMPD3, SOCS1, SPA17, SPINK5, SPN, SPP1, ST6GAL1, STAT1, STAT2, STAT3, STAT4, STAT5B, STAT6, SYK, SYT17, TAB1, TAL1, TANK, TAP1, TAP2, TAPBP, TBK1, TBP, TBX21, TCF7, TFE3, TFEB, TFRC, TGFB1, TGFB2, THBD, THBS1, THY1, TICAM1, TICAM2, TIGIT, TIRAP, TLK2, TLR1, TLR10, TLR2, TLR3, TLR4, TLR5, TLR6, TLR7, TLR8, TLR9, TMEFF2, TMUB2, TNF, TNFAIP3, TNFRSF10B, TNFRSF10C, TNFRSF11A, TNFRSF11B, TNFRSF12A, TNFRSF13B, TNFRSF13C, TNFRSF14, TNFRSF17, TNFRSF18, TNFRSF1A, TNFRSF1B, TNFRSF4, TNFRSF8, TNFRSF9, TNFSF10, TNFSF11, TNFSF12, TNFSF13, TNFSF13B, TNFSF14, TNFSF15, TNFSF18, TNFSF4, TNFSF8, TOLLIP, TP53, TPSAB1, TPTE, TRAF2, TRAF3, TRAF6, TREM1, TREM2, TRIM39, TTK, TUBB, TXK, TXNIP, TYK2, UBC, ULBP2, USP39, USP9Y, VCAM1, VEGFA, VEGFC, XCL2, XCR1, YTHDF2, ZAP70, ZC3H14, ZKSCAN5, ZNF143, ZNF205, ZNF346
